Paper: PMC7178533
Gene lists read by software from the paper's tables and supplementary files (Rummagene). Names were converted to human gene symbols, whatever the organism studied; row order is not kept.

Column: ECAM2020-7842179.nxml--Herbs
Caption: of OB ≥ 30% and DL ≥ 0.18 simultaneously, accounting for 17% in ZDW (**Table 1**)  Compounds in ZDW that satisfied the criteria of OB ≥ 30%, DL ≥ 0.18, and bothARPCCRDCORRPPCAOCMZDW
Genes (6): RHBDL1, AR, PC, AQP1, AOX1, CRYGD
